Paper: PMC5470989 (part 1 of 11)
Gene lists read by software from the paper's tables and supplementary files (Rummagene). Names were converted to human gene symbols, whatever the organism studied; row order is not kept.

Column: oncotarget-08-34534-s003.xlsx-PAAD-Symbol
Caption: of which contains at least five normal samples (Table 1). Supplementary Tables 1 and **2**
Genes (89): HMOX1, LIPA, NAGK, KMO, FADS3, DOK3, RASSF4, ATP4B, SOWAHD, NPY5R, FAM9C, OR6S1, OR6K3, LPXN, ALAS2, CACNG3, SPATC1, SIGLEC11, SNX10, KEL, MYO1F, FRMD4A, ADAP2, HBM, AP1B1, TRAF1, SLC36A3, TRAPPC3L, DYNAP, OR10G2, SOX3, ARHGAP17, ADAD2, IL34, SIRPD, SPIC, ARRB2, ADGRE1, LY86, ARAP1, PSG5, MYBPH, PSG8, NPL, NKX2-5, GDPD5, MPIG6B, PTCRA, ADRA1D, PADI6, NR5A1, CD33, ANKRD13A, PHOSPHO1, HCK, CD5L, NME8, ATP1A4, OR2T8, ABI3, RNF166, LILRB1, KLF1, LRTM1, LEFTY2, ZNF560, LMAN1L, C19orf38, PXT1, CPLX3, PSG3, PARVG, RASGRP3, BMF, GGA2, KRT75, FGR, LILRA1, PTPN6, CYTH4, ITGAX, OR5AK2, DENND4B, PDYN, MYO9B, ITGAD, SPATA21, SLC4A1, CD300A

Column: oncotarget-08-34534-s009.xlsx-BLCA-Symbol
Caption: Supplementary Tables 10 and **11**
Genes (1627): NOSTRIN, SLC4A9, LFNG, RNF207, PLA2G6, CATSPER1, MCTP2, E4F1, MROH7, RNF44, ARGLU1, GNPTG, GOLGA8B, LUZP2, TAFA2, PLXNA2, TBC1D8, ATP1B1, ZBTB7C, PRR29, CCL15, TAX1BP3, CROT, TRIM2, EFHC1, CAPN5, STON2, NOL4L, WIF1, TRAPPC1, S100A11, ATG4D, CDH23, ADGRF1, LOC728392, PCSK4, CRIP2, UNC93B1, ACADVL, PXN, PWWP2B, CALHM3, ST3GAL1, CYP4Z1, SULT1A2, GSTM2, TFF1, HIGD2A, ZP1, IPCEF1, NPAS2, LRP5, NRG4, OCIAD2, CSTPP1, ZNF528, RASSF5, CEP290, CNTN3, CYP2C8, AGAP3, RPS9, RHBDL1, TLE4, PICK1, EPB41L4A, RPL13, TMEM181, PLEKHH3, DHRS3, CASQ1, THEM6, POLR2J3, MRGPRX2, TEN1, SPINK1, ARPC3, HES5, GALNT4, RALGPS1, PPFIBP2, SH3YL1, SPOCK3, ZNF219, VMAC, GSTK1, CIAO3, MUC2, GPX1, TMEM232, VSIG2, HOXA2, FAM174B, C1orf53, CACNA1D, TNFRSF21, MIF, REX1BD, CST3, UGT1A5, SRGAP3, POLR1H, USP40, FGD5, YJU2, TCIRG1, GKN1, DNMBP, ZNF205, ACCS, ARHGAP32, BLCAP, UGT1A3, DGLUCY, RSRP1, TBC1D3G, BCL2L14, NOP53, GNPDA1, JUNB, GPX2, VWA8, OR5M11, EDARADD, OR9K2, ZNF506, SLC25A27, PHLDB3, MMRN2, SLC26A1, INKA1, THAP4, DGKA, FXYD3, POU5F1B, CFAP144, SMIM5, COX4I1, CRTC1, FCMR, COL6A5, RIC3, TTC12, PLIN4, C6orf132, OR10H5, ADAMTSL2, MTRF1, NLGN4Y, IGF2, SPRY2, NAPSA, FAM86B1, NALF2, TRPT1, LRRC18, RAB25, ITGB4, SLC44A4, ANKZF1, RAI1, SEMA4B, PTK2B, TEX264, CST4, KCNS3, CARD11, SULT1C2, CACNA1I, ABCG1, HAS3, POLR2J2, AIFM3, CBFA2T3, ZMYND8, SLC26A5, ELMO3, ZNF446, ARSD, TNK1, SACK1C, GMFG, ALDH8A1, CCNO, RPLP1, C1orf116, ZFYVE28, D2HGDH, TMEM102, PRKAB1, RACK1, PLPP2, SAXO4, KCNQ1, NPFF, HES1, FOXJ1, PHLPP1, EPS8L1, MAP10, TMEM54, PSD3, CRTAC1, ZNF155, ZNF10, C6orf163, IGBP1, SYTL2, DMRTC1B, POU5F1, ZBTB7A, PYROXD2, TMEM229B, VWA5A, GIPC1, DDX3Y, HOXD4, TRIM52, GNRH1, ESRRG, GCOM1, FAM162B, PPP1R13L, CHADL, BRINP1, APOL2, ARRDC4, RPSA, TMEM74B, RNPEPL1, EGFL8, TSPOAP1, TRIOBP, HOXA6, WDR90, PPP1R13B, HOXB8, ECHDC2, EXOC3L2, SELENOO, ILDR1, ATP8B1, RPL39, SLC7A9, DYRK1B, IDUA, COL4A5, NRXN3, GCNA, UGT1A8, DUSP6, PPIL6, METTL27, PSCA, SHROOM1, MPZL2, SHROOM2, RAB15, TMEM175, CHCHD5, CA12, DUSP2, SRARP, GAS2, SPATA24, HEBP2, ITM2C, BICDL2, TBX1, B3GNT8, TMC4, ATOH8, RCOR3, TFF3, DEGS2, LY6G5C, SH3BP1, SLC24A1, PYM1, ADAMTS13, ADAM28, SPIRE2, PLB1, GOLGA6L9, ZNF799, MRPL54, CAPN8, FRY, PAQR8, DENND6B, CLDN23, DYNLT2, SH2D4A, SYT8, BLOC1S1, RNF128, CYP2J2, MOGAT2, TRMT9B, ROGDI, TMPRSS4, ELOB, BEND5, CHMP4C, PLCH2, PGLS, IKZF2, TMEM134, CFHR3, LMO2, TMEM86B, HPGD, NELL1, ATP1A4, ETNK2, ZNF677, EML6, CCNT2, KRTAP5-10, SPAG4, MRPS31, NUDT14, PTPRU, ZNF662, TSGA10, MS4A8, CUL9, FCHSD1, PLXNB3, ARVCF, GJB5, MAP7, SLC7A4, AGR2, ZNF432, NEK8, ACSM6, GPRC5C, ARHGEF10L, SST, CLCN3, RSPH4A, RPL34, BCAS1, ZNF439, MAOA, PTPN13, FHAD1, NHLRC4, TEKT5, TMEM198, NT5C, ABHD14A, TOX3, ZNF320, ZSCAN4, SEMA6A, PTK6, KIFC2, NPDC1, MVB12B, GGT7, ADAP1, PTRHD1, TNFRSF14, CATSPER3, SMAD3, ICA1, EFHD2, ANGPT4, TUBGCP6, GAREM1, RPL6, NIPAL4, SNCG, PPFIA4, DIS3L2, SERINC4, RPS14, RTP4, LRRC3B, RXRA, LARGE1, ACACB, ARHGAP27, SATB1, KCNJ15, NAPA, GJD3, ZNF443, SIGIRR, PAK5, CAPN15, SLC15A1, GSDME, NAT8, HOXD9, VIPR1, ZMIZ1, LPA, ZNF69, SLC75A1, UPK2, FABP5, UBAP1L, NPIPB3, BMP7, TRAPPC6A, CHD3, B3GAT1, HOXD3, ELF3, ZNF177, PARD6G, DGKQ, IKBKB, MYL5, C3orf62, BIN3, P2RX6, BTBD16, SAXO2, PTPRM, INPP5D, GPR160, TMCO4, MPPED1, CFAP68, SEMA4A, THAP10, GEMIN8, ZNF763, CIRBP, ERLN, KCNAB3, RPL3, FSTL4, HAPLN1, ACSM1, ANKMY1, CD46, FOXD4L6, ZNF302, ARHGEF19, ERMARD, KCNN4, S100A6, TMEM91, PLCG2, VSTM2A, PRICKLE3, MMP28, C11orf86, C8orf34, PPP1R9A, TRAPPC5, LAMA5, ACSBG1, HOXB6, WFDC1, WDR97, DUOX1, RAET1E, PGPEP1, EPHB6, LRRC46, BMP3, CASR, NADSYN1, ADRB1, NEIL1, CCDC191, CSTB, SH3TC1, CCT6B, SNX14, FLOT2, SCUBE1, RCBTB2, NUDT4, GGT6, ERN2, GTF2IRD2B, CLCA4, CLK3, MYG1, LPAR6, RPL29, CYP2C9, SRSF5, EMX2, RPL13A, MZT2A, EXD3, FAM219B, RPS27, ANKRD13D, DTX4, CORO2A, MDM4, ESRP2, LRATD1, ITGA3, SLC10A5, ANKK1, TSPAN31, FANCL, CES4A, SMIM1, ZNF792, EMP2, RHOT2, AGMO, TPK1, RAPGEF3, IRS1, TNNI1, UST, ZNF814, ABCB6, NPIPB5, C10orf95, RGS12, SLC14A1, FUCA1, HOMEZ, LRIT3, APCDD1, DNAJA4, RBM44, KRTAP5-7, FBXO16, ZNF784, NHSL3, SPTBN5, ETV4, SERF2, PIWIL1, DNASE1, CORO1B, KLKB1, FAM221B, CHRNA10, SWSAP1, TMEM88, PJVK, C10orf105, MEGF6, MED11, SLC16A9, DAZ1, GOLGA8A, BCAN, EPN3, HSFX2, COX6A1, ANXA11, SPAG17, EPS8L2, ICAM2, SDR42E1, TH, SH3GLB2, SLC4A11, GATA3, GDPD2, DAPL1, HIGD1B, FAM181B, HHAT, BCL2L10, HS3ST1, NRG2, ZNF334, SCAMP5, CHN2, ARHGAP6, DNAJC4, RXFP4, STARD5, SPOCD1, B3GALT4, TRIM7, ZNF175, MMP24, BAIAP3, IGFBP4, MAGIX, HIP1R, TBC1D3B, LRMDA, RIPK4, ZFP3, NUDT8, TSPAN12, SPATA20, ZNF487, GIPR, JMJD7-PLA2G4B, MGST2, TMEM8B, ATP2C2, TCEA2, MTRES1, SLC44A3, GDPGP1, SULT1A1, DAB2IP, FIG4, WNT10A, TCP11, EVPL, GSDMB, SLC45A3, KIF13B, SPRED2, SORL1, FBLL1, FOXA1, ZNF19, GYS2, ORAI3, LPCAT4, RAB11A, FLYWCH1, SLC6A8, SLC34A3, RASSF6, UGT2B11, PLXNB2, PPM1N, TLE5, ZNF596, SAXO5, ACAD10, ADIRF, PLEKHA6, PLEK2, ABCC4, HOXB7, BBLN, SNRPN, GALE, HSBP1L1, ASB12, DUSP4, OR13A1, ZNF524, CAMK1D, ATG16L2, APOBR, TULP1, MST1, LDHB, TP53, TTC21A, ACOXL, FABP6, KRTAP5-8, IGFBP2, CGB7, TBX2, PLCD3, MACROD1, EML2, HNRNPU, CYP4F22, SPSB3, UGT1A4, PCP4L1, CRACR2B, FGFR3, LGR5, TMEM154, LOC728743, EEF1A2, HEXIM1, LRAT, FITM1, IGSF22, TMEM116, ZMYND12, RAPGEFL1, FBP1, USP31, PCDH11X, SERINC2, PPARGC1B, ZNF345, HOXB1, PRR15, TRIB2, CTDSP1, SLC45A4, BCAT2, SMAD6, SLC61A1, KHDC4, EPHX3, TXNIP, ATOSA, SELENOW, SAMD10, ZNF90, SNTG1, SCART1, POU2AF3, CATSPERB, SSH3, CFAP184, TMEM63A, TSGA10IP, LZTS2, CHP2, MAN2C1, FBXW4, TP63, MORN4, C4orf33, CYP2C19, S100P, BCAM, STRC, TMEM204, VPS37B, ABCC11, TSPAN6, TRABD, ARL14, CNKSR1, PYCR2, CATSPERE, UGT1A1, TMBIM1, POLI, FOXD4, ZNF626, SLC35G5, ARHGAP23, GATA2, FAM3D, ZNF248, RGL2, TINAGL1, ARG2, PRKN, ATP5F1D, MAGI1, RAB40A, ABCA6, CCDC24, TMBIM4, AQP12B, CPAMD8, ORMDL3, AP1G2, AMY2A, SLITRK6, FAM169A, ARV1, RAB40C, SLC29A3, FAH, PGAM2, NOXA1, ABR, SPATA31C1, HOXA3, AQP3, HOXD1, C17orf100, PCBD1, HSD17B2, KRT7, TFB1M, RBM5, B9D2, FCRLB, MYO15B, WSCD2, MPPED2, PDE4C, S100A2, C1QTNF8, ALG1L2, PAX8, SFI1, ALG13, CLDN15, OVGP1, EPHX2, PARP3, TREX1, DUOX2, QRFPR, ZNF33B, PARP4, IFT140, PKM, MIER2, SERPIND1, FNDC11, CFH, FAM186A, ALDH1L1, CDK3, RBPMS, DNAH1, DPCD, TFF2, FHIT, PLEKHA7, PRKAG3, CTF1, SYT2, SHROOM4, MLPH, AHRR, PDLIM1, GOT2, NUDT12, ZNF385A, ZNF837, SLC26A7, ZNF132, SH2B1, TP53INP1, PSD4, NDUFC1, TSSK1B, SIGLEC15, SH2D3A, AADAT, FSIP1, MKNK2, ANKRD50, SLC67A1, NKAIN2, ADSS1, TTLL13, C2orf66, ABCA10, DLL4, OGT, COXFA4L2, PLEKHH1, SLC20A1, SEMA3F, PRDX5, APOBEC2, ENKD1, DHRS7B, MST1R, DUOXA1, GRID2IP, MYLIP, PLA2G4F, LRRC56, CRACDL, ACP6, ZNF44, GPSM3, MZF1, TOM1L2, IL9R, SYT9, SLC9A1, PLXNB1, MACROH2A2, SHC2, CCRL2, BTG2, ABAT, TXNDC17, NLRP9, STAT6, TST, THRB, TMEM219, PCNX2, DUSP28, DECR1, ZNF396, FAAH2, NPEPL1, TRIM8, AGAP4, H2AJ, RPH3AL, SESN1, FUT3, TMEM184A, PLAG1, TRIM31, AIG1, CCDC106, CYP4F11, PFKL, ADAD2, ADAMTSL5, GLI4, VILL, NXF3, GDA, SH3BGRL3, DCAKD, ZNF223, ST3GAL5, SLC48A1, ASTN2, HDAC11, MVK, ZNF440, ALDOC, DGAT1, KLHL30, PTPRR, TMEM51, RHOBTB2, LRRC4B, CCDC146, CCDC57, FAM170A, TRIM13, ANKRD24, GARIN1A, MAPK10, CIB1, LRGUK, S100A1, DNAAF9, ARRDC1, ANAPC4, UGT2B28, OFD1, SRPX2, SDC1, TSPO, PIK3IP1, LIPE, UGT1A6, STK36, PPP1R36, TXNRD2, SEC31B, ATG4B, CAPN3, TBC1D3, KLF5, NUDT13, CCDC60, ZNF83, DNM2, PLA2G10, CAPN14, PAM16, HSH2D, ZNF658, ZNF552, TPT1, IVL, PRR22, AGER, PKIA, PLIN5, C19orf33, TBX6, ZNF429, NECTIN1, ATF7IP2, TBC1D3H, ZNF319, TRERF1, SACK1H, TEAD3, ZNF597, KLHDC7A, POU2F1, SNX31, WFDC13, OSBPL7, TSKU, TLR4, MAMDC4, PNISR, ZNF774, SRSF8, SLC35E2B, SGSM2, CFAP44, STN1, PLEC, MCRIP2, ANKHD1-EIF4EBP3, TOLLIP, MCF2L, PHACTR3, DISP1, TFAP2B, ACYP2, LGALS3BP, CYP2D6, DHRS12, B3GNT3, SGSM1, MEIS1, CCDC9B, PLEKHN1, UGT1A9, ZNF620, CYSRT1, SPATA2L, PLA2G2F, INTS6L, ZBTB48, RPLP0, PIK3C2B, MSX2, AASS, TOP1MT, PATZ1, HID1, ASB13, RGL3, YJU2B, PTPRS, TMEM205, ERBB3, TMEM40, RPS6, LUC7L3, IFT27, DACH2, HR, ZNF211, BTBD8, PPDPF, ZSCAN9, DLEC1, PPP1R16A, MMEL1, LRRC49, MRNIP, TUBG2, COX7C, ATXN7L2, OBSCN, INA, SLIT3, PRPF40B, CATSPER2, SLC7A8, NPAP1, MAPK13, JPH4, REM2, NDUFAF3, REG4, BATF, DOCK6, ZNF610, ADHFE1, EPB41L1, PPIF, SLC52A3, KRT13, DYNLRB2, ABCC3, IQCN, ABHD11, HOXA1, P4HTM, CSMD1, RHEX, ATAD3C, FUZ, NME5, KLHL29, MYT1, CPLX2, CLBA1, LOXL1, CLK1, SEMA3B, SARM1, AZGP1, TUBB8, CYP4F12, FAM13A, CAPN12, UBA7, ALDH4A1, GPR15LG, COX5A, ZSCAN1, WFIKKN1, C9orf152, FKBP1B, IRX5, TMEM259, RPL28, CFAP69, SRPK3, TIGD4, ZKSCAN7, NOL12, SCAP, IRAG2, NME3, USH2A, FABP4, ACTL10, ZNF266, PVALB, MSRA, BPIFA2, GLTP, THAP3, ZNF222, AGBL2, ZNF862, LRRC27, CRB3, NSUN6, LYPD6B, SLC5A7, STK32A, UBXN10, MAP9, HOXB4, TG, HDAC10, LDAF1, GOLGA6L10, TMEM178A, CAPN10, LRTM1, C5orf63, COLEC10, ZNF540, LSP1, LDB1, PIGZ, ALPK1, RNF208, RPL14, CCDC183, TSNARE1, ZFP2, PGAP1, RABEP2, SLC26A8, FANK1, AKR1C2, NKTR, FHIP2B, PPP2R2B, MUC20, S100A5, COMT, KSR2, SSTR5, GTF2IRD2, TPRN, CTSE, SLC37A1, ANKS3, PLEKHG1, UNC5CL, PHLDA3, CYP4B1, ARAP3, APOL1, ZG16B, SLC37A2, ID4, ADGRV1, GLS2, SNAI3, LGALS4, IVD, SLC5A9, VWA5B1, GSTP1, CCDC159, GARIN5A, FLT1, RHBDF1, MAPK8IP3, RAB36, EPS8L3, SLC16A5, SRC, BTBD9, FGF17, PRXL2A, UTY, CNTD1, GSTO1, GOLGA7B, CAPN9, ACVR2A, GPC1, DOP1A, PCP2, STAP2, DENND2D, SCN5A, ETV2, DNAJB13, SGF29, SNORC, TEKT4, FAT1, HEXD, KLHL3, TMEM129, C16orf54, RPS4Y1, S1PR5, FES, TFR2, THOC6, RAB40AL, PEX11G, KRTCAP3, PCED1A, SMIM10L2A, CYP4A11, INPP1, TBCK, CTSH, ABHD14B, C11orf52, OAS1, CSAD, AGAP5, UQCC5, TNNI2, LMNTD2, CCNL2, TFEB, CCK, ST3GAL4, PRXL2B, KLHDC9, REEP6, SLC23A3, ZSWIM6, CHMP2A, TMC7, MTSS2, GSTO2, WDR27, TCN1, PXYLP1, RPS6KA6, ANO9, HS6ST3, CCSER1, ANGPT2, MECOM, RPS15, TNS4, DQX1, RPL18, KEL, ASCC2, MOB3C, NDUFB8, RNF183, CXXC1, NME9, CDC42EP5, COL9A2, MSH3, MYOM2, CIMIP2C, LCE1E, PAK6, CPNE6, EOGT, RGS17, LIAT1, S100A4, ALS2CL, KCNH4, C19orf18, TSPAN14, HNMT, CYP2W1, UPK1A, MMP15, NAALADL2, LRRC39, INTU, CNGA1, PRRT1, FOS, LENG8, BRINP2, CFAP70, TPCN1, ZNF692, PTPRQ, TMEM45B, B3GALNT1, NLRP1, C1orf87, CRISP3, CARD6, ZNF502, PTGDR2, SPMIP5, LIMD1, CYB5D2, PSMB10, EBF4, PDGFD, PHGR1, HOGA1, CLMB, GLOD5, PPIP5K1, MFAP3L, ZNF561, NOX5, GNMT, NSG1, C6orf136, ZNF582, ADGRG1, PYCARD, SUOX, CBR4, TRPV4, MAML3, PLCE1, CNN2, DEF6, TNK2, TRPM4, PACRG, TYSND1, ANKRD65, CFAP53, SHC3, NDUFA7, YPEL3, RGS6, HOXB3, AKAP7, CHST5, CCL27, ITM2B, SPDEF, ZNF276, EPOR, ZNF425, LIMCH1, AURKC, ANXA10, ABO, ZNF682, MARK1, KRTAP5-9, ACSL5, TRNP1, KRT8, ACY1, OVOL1, RIPK3, ASTL, UNC5B, MGMT, TLE2, C8orf82, MAP3K5, RASSF7, ENGASE, MSMB, AGPAT2, LMF1, ACAA1, XKR6, ID3, ARHGEF28, IZUMO4, SLC25A6, CRYGS, ZNF503, SYTL1, PRICKLE4, SLC22A5, GPR39, RSPH3, PHYKPL, RBM6, LNX1, MCC, IL20RA, SRMS, ZNF823, TBX3, KLHL31, PPARG, KIAA1217, SLURP1, RPL4, AMT, AGAP6, RARG, NDUFA1, INAVA, SPINK7, ALKBH7, COX4I2, TESC, ACOT11, FAM110C, PLEKHG3, OR10H2, KLF15, MTMR8, SLC38A2, MINDY1, CPT1B, PCED1B, RAET1G, WNT7B, FAAH, DNAJC17, PRKCD, NDUFA13, EIF4EBP3, CDK18, EFNB1, CELF6, YBEY, DOK7, CBX7, CA9, MATCAP1, GRAMD1C, GDF15, TEKTIP1, DDR1, DUOXA2, SOX15, ABHD17C, ZDHHC11, ZNF253, SLC23A2, CCDC160, NDRG4, ID2, RPS20, CXCR2, TRIM74, SYTL4, VEGFA, COLQ, ZNF547, TTLL3, NR2F6, MAP3K7CL, TMT1A, ABCA5, BEX4, FAM193B, L3MBTL1, ID1, CDH26, DHRS2, PERM1, SOX13, HMGCS2, CDC50B, OXGR1, LPIN3, ENTPD3, LY6D, RS1, CAPS, SCRN2, HSPB1, CCNJL, KRT19, HOXB5, PGAP4, CAPNS2, MIGA2, ESM1, LAD1, CDK10, TSNAXIP1, RHPN1, NDUFA3, SMPD2, SPATA6L, CFAP119, AVPI1, EFCAB6, HOXA5, NCKAP5, ADGRA1, UCP2, ZNF608, LENG9, ZNF846, NTF4, PROM2, AP3M2, CAPN13, SMDT1, MPG, ZNF141, AJAP1, GJA9, RILP, COL9A1, IP6K2, LRFN2, CAB39L, PNCK, CYP4F2, PADI3, DELE1, CTAGE4, SETMAR, ACBD4, LAMB3, NUTM2F, FOXQ1, TNNT3, RPS2, ZNF513, ZNF296, TNFAIP2, IYD, CHCHD10, SHH, KDM5D, GJB4, RAP1GAP, MTCL1, TRAK1, LUC7L, SPINK4, GSTZ1, TNFSF13, CLHC1, SDR39U1, SV2C, FARP2, COBLL1, ANKRD22, FOXP1, NRN1L, ZNF816, MEAK7, COX5B, RNASET2, NDUFS7, ZFPM1, RPL19, RPS28, MFSD2A, MDFI, MORN1, SPMIP8, KIZ, SACK1F, REN, SAMD12, ECT2L, ARHGEF16, HEY2, TDRD6, ME3, CYBA, FAM162A, KCTD11, CYP3A5, BMP5, NUPR2, MSTN, PPIL3, GOLT1A, PDE10A, USP9Y, CBY2, ZNF160, CCDC125, ZNF414, HOXB2, PLLP, CIMAP3, TNFRSF10B, METTL26, PDE4D, SLC2A9, RBBP8NL, SDCBP2, MBOAT7, NMRK1, ZNF20, ALKAL1, OR10H1, RNF126, SRCIN1, BHLHE41, AMY2B, ALOX5, SGSM3, ZNF580, FOXH1, TGFBR3, ZNF737, EME2, FAM3B, DKK4, PTPRN2, CLVS1, ANTKMT, VASP, HTR7

Column: oncotarget-08-34534-s009.xlsx-CESC-Symbol
Caption: Supplementary Tables 10 and **11**
Genes (144): CNFN, ATP10B, SPRR3, CLCA4, CRYBG2, SMIM5, DSC2, FAM25A, IL36B, SPRR1A, CDH16, CYP2C19, SDR9C7, DSG1, TMPRSS11F, TNNT2, RHBDL2, LGALS9B, TTC9, RAB11FIP1, IL1RN, SPAG17, CEACAM5, PGLYRP3, TGM3, CYP2C9, MPP7, CYP4F3, ZFR2, CCL20, MYH14, ZBTB7C, GPR15LG, GPX2, ACP3, BAIAP2L2, NWD2, FER1L6, NECTIN4, RORA, CRNN, TMPRSS11A, KCNK6, KRT24, NIPAL2, SGPP2, KLF4, KPNA7, TMPRSS11E, PPL, RAPGEFL1, TMPRSS2, PRSS27, S100A12, SOX21, SPRR2F, KALRN, SPRR4, GJB2, MYO3A, KLK1, ABLIM1, SLC26A9, TMPRSS11B, GIPC2, OVOL1, BICDL2, SACK1E, FAM3D, CEACAM7, SULT2B1, KRT78, CEACAM6, DEFB4A, CA12, MUC4, SH3RF2, FETUB, LANCL3, SLC10A6, SPACA4, ATP13A4, CYP3A5, ARHGEF37, SPINK7, SPINK5, PLA2G3, PTPRH, MUC21, LAD1, FUT2, TMEM184A, ABLIM2, AQP7, SCNN1B, BCAS1, IL22RA1, N4BP3, ANKRD22, TRIM7, SPNS2, CDH17, SDCBP2, PLD1, GPR15, MACC1, ECM1, UNC93A, DYNAP, VNN1, TMPRSS4, MYOM3, RAET1L, FFAR2, BDKRB2, PAX9, LYPD2, VSIG8, POF1B, LIPH, ZNF185, FUT3, CIMAP2, CSTB, GRIN2C, SCEL, CAPN14, MALL, BTNL9, BDKRB1, FUT6, MAB21L4, EVPL, MYO1A, DUOX1, C1orf116, CYP2C18, IL36A, GRHL3, SFTA2, TMPRSS11D, TGM5, IFFO2, ENDOU

Column: oncotarget-08-34534-s009.xlsx-ESCA-Symbol
Caption: Supplementary Tables 10 and **11**
Genes (113): MAST4, KRT14, SPRR4, KRT6A, TGM5, PITPNM3, CERS3, SDC1, SACK1A, STARD5, HSD17B1, COL17A1, DGKA, SBSN, LGALS7, LDAF1, TP63, CLCA2, SFN, NDRG1, ATP10D, NIPAL2, ANXA8L1, TPBG, FGFBP1, NECTIN1, LYLDT1, EFNB1, TP53AIP1, TRIM29, SOX15, LRRC8A, PTPRZ1, TRERF1, CD9, CALML3, SYK, AKR1B15, ALDH3B2, DSG3, S100A7, KRTDAP, S100A7A, PKP1, ADIRF, LYPD3, TENM2, SEMA4B, FOXE1, IL20RB, KRT17, JUP, GJB3, KRT16, LPAR5, DUSP7, FABP5, EVPL, GJB5, BICD2, PGLYRP3, P2RY1, AKR1B10, SH3BP1, C4orf36, RAPGEFL1, S100A2, SACK1C, TMPRSS11D, MEAK7, NECTIN4, IVL, KRT6C, SLURP1, CIMAP1C, TMEM154, CHRNB4, TIPARP, PERP, ATP1B3, SERPINB4, SPRR2D, SERPINB5, IRF6, HES2, EFNA3, HR, SERPINB13, TNS4, LTB4R, TRIM7, LAD1, PPP1R13L, GBP6, ST6GALNAC2, OTOP3, SPRR1A, ZBTB7C, PYCARD, DSC2, MMP28, SPRR1B, MAB21L3, TMPRSS11F, KRT6B, KRT31, SAMD9, SERPINB3, FOXN1, BCL11B, VSNL1, WFDC5, SLC2A1

Column: oncotarget-08-34534-s009.xlsx-HNSC-Symbol
Caption: Supplementary Tables 10 and **11**
Genes (658): MICAL2, CARD18, KLC3, TTC22, CRYAB, WNT10A, DUOXA1, KRT79, CFAP92, DLX2, CXCR1, MMP3, FLRT2, HRNR, DPP4, MAGEC2, SERPINB1, DEFB1, EPHA1, PGLYRP4, GPR78, PLEKHN1, LCE6A, CHL1, DSG1, SPINK6, DMKN, CXCL5, MAP2, KLK13, SPRR4, SCNN1D, MMP1, KRT75, GPR153, KRT24, SLC5A1, PTK6, TH, GRIN3B, EVPL, GALNT6, NGF, CERS3, A2ML1, ZAN, NOS1, CDKN1A, VSIG8, CRCT1, SLAMF9, KRT37, GAST, PDZK1IP1, SLC16A9, KLF4, NDRG4, PLAAT2, CHP2, PI3, PNLIPRP3, IGFL1, WNT2B, SYT7, KLK14, GJB2, LGALSL, WFDC5, GPR157, THSD1, OTOP2, FFAR2, RAP1GAP, RPTN, DPF1, TMEM45A, IL36B, DAAM1, PERP, TUBB2A, HSPB3, WNT4, ZNF114, KRT5, GABRA3, SESN3, PCSK5, KLK7, ABLIM1, RNF222, TSC22D2, ALOX12, BNC1, PLA2G2F, ATP10B, MPZL3, AJAP1, GPR15LG, RIMS3, HAL, IMPA2, TGM3, IL1RN, MYO1H, MYOM3, EPS8L1, SPRR1A, HEPHL1, C1orf116, SMIM5, HOMER2, IVL, S100A14, TMEM125, FHIP1A, TRIML2, IFFO2, FABP5, USP2, SPINK7, PPP2R2C, CA12, ENDOU, FOLR3, FAM25A, ATP12A, MALL, SACK1G, EXOC6B, KRT82, SLC6A14, CLCA2, DSC2, SPRR2F, AKR1B15, ELOVL4, LIPH, KLK6, EPHB3, EFNA3, PITX2, AZGP1, PTPRZ1, MEFV, ASPG, C6orf141, HKDC1, CALML3, KRTDAP, PROM2, HOXD11, SERPINB13, PRSS27, PLA2G4F, ARRDC4, MUC15, EPB41L4B, LTB4R2, FAM89A, TGM1, MSX2, KLK9, ECM1, LPAR5, MBOAT2, KLK11, SOST, VIPR1, LRRC8E, CDK5R1, UPK3BL1, CYP26B1, AKR1B10, DSG4, SLC27A4, LHX1, PSG4, CD36, KCNK6, COL12A1, POF1B, ADAMTS15, ANXA1, C6orf132, PFN2, CCNA1, PSAPL1, SERPINA9, HTR3A, C6orf15, AHNAK2, DLX3, PRSS22, CRABP2, AKR1C3, GDPD2, OTUB2, ARC, KLK12, ZBED2, AADACL2, MMP10, LGALS7B, SYTL5, SACK1B, DLX5, ACP7, CYP4F3, HTR7, KLK10, MAFB, SAMD9, C7orf57, HES2, ENTPD3, IL20, RNF128, TRIM29, CALML5, SLC26A9, KANK1, IL22RA1, LCE3A, HBEGF, LCE2A, PLA2G4E, OVOL1, MGLL, TGM6, CPEB2, TTC39A, CA2, CYP4F22, INHBA, ACKR2, ADAMTSL4, SPRR1B, MAB21L4, PHLDB2, LAD1, PCDHGC5, P2RY1, RAB25, TUBA4A, HAS3, EPPK1, GJB6, BDKRB2, ARHGEF4, CYSRT1, TMPRSS13, LY6G6C, CALB2, DNAH3, NOX5, HOXD10, PPL, LIPK, NXF2, HAPLN1, SLC6A11, DSG3, CYP2C18, APCDD1, PTPRD, CST6, NKPD1, PCDH7, KRT34, CRLF1, GOLGA7B, XKRX, S100A7, ALDH3B2, SLC28A3, TMEM40, CYP27C1, GPX2, FLG2, GRHL1, FERMT1, GLTP, KRT6B, NKAIN1, SMOX, DYNAP, GBP6, LYPD5, KRT16, TINCR, TGM5, TMEM86A, NIPAL1, S100A9, SLC9A3, CD24, SLPI, GJA1, SLC2A1, MPIG6B, SLC7A8, ARSI, IGFL2, LY6D, LIPG, SBSN, LCE3C, NELL1, FETUB, PRMT8, HTR2C, CHST2, SERPINB3, HES5, EPGN, NLRX1, GALNT13, SLC15A1, SERPINA12, CRNN, SLURP1, HYAL1, IFI27, EREG, NELL2, RHEX, GJB3, FLRT3, COL17A1, LCE1C, MMP13, KRT14, NWD2, MPZL2, KRT31, LIPN, CNFN, KLF8, PIK3C2G, CEACAM5, PKP3, KRT17, PPP1R14C, RHOD, DENND2C, PPBP, ZNF365, BBOX1, TMEM79, BCL11B, RAET1G, GJB5, ATP2C2, TMEM45B, LCN2, S100A12, VSIG10L, KPNA7, C19orf33, CXCR2, TRIML1, AREG, LYPD3, EVPLL, CAPNS2, GSTA4, TCN1, SERPINB11, TNNT2, RIMBP2, S100A7A, ME1, PLA2G3, KIRREL1, FER1L6, DEGS2, IL20RB, FBLIM1, THBD, FUT3, IGFBP6, SACK1C, RAB38, KRT3, SLC7A5, SPRR3, WNT7A, HOPX, LTB4R, ARTN, MUCL1, TSPAN10, ARL14, CLIC3, PKP1, SDR9C7, DEFB4A, SPRR2D, B4GALNT3, HSPA12A, MN1, CSPG4, TMPRSS11F, ZNF750, CRYBG2, CDA, PAQR5, ALOXE3, SERPINB4, LGALS9B, SORCS2, LCE2C, ANKRD35, SOX15, DUSP14, POU2F3, ELF5, KPLCE, PNPLA1, LCE1D, CARD6, PAEP, FAM110C, APOBEC3A, STEAP4, DLX1, PADI1, NDRG1, KRT1, SPRR2A, FOXN1, S100A2, FLG, KRT2, FBXW10B, TPPP3, EPHA4, PYGL, TMEM154, LCE3D, ATP13A4, SLCO1B3, ALOX12B, TMPRSS4, CDH16, CMKLR2, SDCBP2, TENT5B, CASP14, IL18, IL36RN, SPINK5, CIMAP2, COL4A6, F2RL1, DUOX1, ACER1, GDPD3, CES5A, KRT6A, TMEM184A, FUT2, ABTB3, PPARD, RASAL1, SFN, IL24, UPP1, AKR1C1, ULBP2, UPK1A, THEM5, FABP4, ALS2CL, SLC5A10, SCEL, GNRHR, SLCO4A1, SH2D5, VGLL1, LCE3E, CDHR1, RNF39, DHRS9, GCOM1, BCHE, KLK5, CDH1, LCE2D, SLC10A6, TMPRSS11D, SERPINB7, PLA2G4D, AQP3, ASPRV1, GSDMC, ABCA12, RNASE10, ARL4D, CSMD3, GSDMA, CEACAM6, ARG1, TGFA, TMPRSS11E, ATG9B, KCNK10, SPRR2B, CARD14, MXD1, ARHGEF37, SDK2, GPRC5A, IL1A, RAET1L, IL38, KRT23, PRSS3, TREX2, GFOD1, MYO5A, ABCG4, SLC7A11, CHRNA9, CWH43, VSNL1, NECTIN4, CDSN, NEU2, SERPINB12, LIPM, LYNX1, DEFB103A, TMPRSS11A, KRT9, SPNS2, NOD2, PGBD5, SLITRK6, CLDN17, KRT10, RAET1E, KLK4, B3GNT8, CYP4F11, STON2, KRT78, MYO3B, IL33R, MAB21L3, SACK1F, NEFL, WFDC12, UNC93A, PTHLH, POU3F1, BICDL2, GSTA3, KRT80, KRT6C, SLC37A2, TM4SF19, MAGEA1, MAGEC1, NCCRP1, MNMIP1, METRNL, CPA4, IGFL3, KRT76, SLC22A23, HOXC13, NLRP10, LMX1B, AKR1C2, HR, OTOP3, LCE1B, MASP1, ALOX15B, IL36A, SACK1A, TREM1, KCNK7, FGFBP1, IL31RA, USH1G, LCE2B, TENM2, RHCG, CYP39A1, KHDC1L, CEACAM19, SDR16C5, PTGS1, SULT2B1, CXCL14, SLC44A5, TCHHL1, SLC6A2, SERPINB5, LCE1F, CSTB, GRHL3, MAL2, LYPD2, PGLYRP3, KPRP, SPTLC3, SHISAL1, NIPAL4, KCNJ15, SLC39A2, HK2, RUNDC3A, NCKAP5, RGS20, TMEM63C, KLK8, SLC47A2, DSC3, RNASE7, NRG1, MDFI, NSG1, C11orf87, CNGB1, DSP, JUP, S100A8, EFR3B, ATP6V0A4, CSTA, MPP7, BDKRB1, PSORS1C2, CNTN1, NAV3, SPTSSB, RDH12, DSC1, TRPV3, IL36G, AKNAD1, CREG2, LGALS7, LCE1A, TPRG1, CIDEA, ACE2, SERPINB2, BNIPL, ZNF185, BPIFC, ADGRF4, FOSL1, SPRR2G, SPRR2E

Column: oncotarget-08-34534-s009.xlsx-KIRC-Symbol
Caption: Supplementary Tables 10 and **11**
Genes (267): KCNJ3, CYP4A11, G6PC1, ZNF471, NR3C2, FRMPD2, SFRP1, SHE, TPPP, SLC6A18, TUB, OTUD7A, MIOX, SST, FMO2, SYN3, RGS7BP, CD300LG, CLIC5, GALNT15, GABRB3, TEK, CHST9, SLC9A3, TEKT2, MCF2, MGAM, HAO2, SLC6A19, CDHR2, RBP7, ATP13A4, PCK1, STUM, NSUN7, GJA5, C14orf180, ZDHHC15, MIA2, CCDC85A, FRMD3, BEX5, PDE2A, F2RL3, CLMN, SLC44A4, CYS1, CDH4, APLNR, DNASE1L3, GABRG1, NOS2, HS6ST3, ALDOB, FAM47E, SACK1F, PTPRR, CAVIN2, ALDH6A1, ATP2B2, ROBO2, RAPGEF4, RUNX1T1, FREM1, PEG10, GRIK3, PRR15L, ERICH5, TMEM213, ASPG, AVPR2, NPR3, HSD11B2, SPINK5, PTH1R, CGN, PKHD1, TACR1, RPS6KA6, SLC18A2, SCN4A, PAH, F11, NIPAL1, FRMD1, GALR1, SLC16A9, ENAM, FHIP1A, ZNF366, BTNL9, CWH43, EYA4, PCDH10, IQSEC3, MS4A2, AQP7, AJAP1, ITGA8, RGCC, SLC27A2, FTCD, SLC5A1, TIMP3, PIP5K1B, COL21A1, TMEM174, SEMA6D, SOSTDC1, DCAF12L1, CCSER1, OVOL1, PGM5, HECW2, SLC22A8, TMEM125, DDIT4L, LARGE2, CTSG, UBE2QL1, SCD5, LRRC55, SULT1C4, ACADL, SLC17A4, FREM2, SLC5A8, FABP4, C1QL4, MASP1, PDK4, CDC42BPG, ACE2, FCN2, REN, TRPM3, AQP4, CYP4B1, DACT2, CLEC3B, COL4A3, SLC10A2, TSPAN7, CPA3, FAM107A, MAP7, RAMP3, EXOC3L2, ADCY5, DMKN, PDE7B, PTGER3, AK7, CHRM3, ECRG4, CSDC2, BDNF, FGD5, C5AR2, IRF6, SSTR1, LRRC70, SUCNR1, HMGCLL1, MAPT, VIPR1, KLHL32, SEMA3G, GYPA, GPIHBP1, HLF, SCN4B, ABCA8, SLC16A12, SLC22A12, EMX2, C1orf210, TMCC3, APOLD1, SLC35F1, COL4A4, THSD7B, CYYR1, PLG, ATOH8, ZNF727, SIM1, RERGL, UNC5D, RGS5, CRHBP, CYP39A1, EDN2, BSPRY, TMEM88, ANO3, KIF26A, VIL1, GABRB2, GGT6, SLC7A10, NEBL, PPARGC1A, SLC22A24, AQP1, AVPR1A, FOXI2, TMEM150C, TRHDE, SCGN, EMCN, KDR, COL25A1, GSTO2, KL, SLCO2A1, EBF3, ZNF676, CXXC4, MPPED2, TMEM252, PDGFD, WDR72, KDF1, CDH9, ST6GALNAC3, SOWAHB, LIN7A, GALNT9, NR4A1, TAL1, EDAR, SGSM1, ARC, MYL3, FOSB, AGTR1, ALDH1L1, ADCYAP1, TMEM72, PODXL, ABCG2, PCDHGB5, FLRT3, SLC6A3, ASXL3, SLC47A1, HMGCS2, IL17RD, SLC14A1, ESRRG, FCN3, EDNRB, PTPRB, EDA, CNGA1, OPCML, TOX3, GBA3, RIPOR3, BMP5, CALCR, ELAVL2, KCNJ1, SLC10A6, CA4, SLC22A2

Column: oncotarget-08-34534-s009.xlsx-LIHC-Symbol
Caption: Supplementary Tables 10 and **11**
Genes (565): SEC14L2, BTNL9, LPA, CYP4V2, HJV, DNAH6, ST3GAL6, TMPRSS9, PRG2, RNLS, SYT7, PDE2A, TAT, COL5A3, A1BG, UROC1, PRAMEF11, FETUB, GYS2, CDO1, PIPOX, LRG1, BMERB1, COL4A3, GPLD1, PGLYRP2, APOC3, ACKR2, BAAT, AADAT, TMEM252, SLC1A1, CYP4F11, FRMD7, HERC5, ACBD4, CYB5A, HSD3B2, SLC22A1, CYP2A6, CES5A, DPYS, MBL2, AKR1D1, TTR, CYP1A2, CYP2J2, RAMP3, EVA1A, ABCA6, ABCC11, UGT1A9, HSD11B1, ESPN, KCNJ4, NR1I3, CIDEB, SCP2, DRD1, PEBP4, NR0B2, CYP2C8, CYP3A4, NR3C2, APOA5, ADGRG7, CA2, CES4A, SLC51A, HRG, FMO3, CHRNA4, MASP2, UGT2B7, SLC17A2, ACOT2, IFIT1, ACAT1, PNPLA7, CYP1B1, ANO1, ADAMTSL3, IYD, CYP7A1, SEC14L3, GPT2, GSTA2, ALDH2, CFHR2, PFKFB1, ALDH1L1, RORA, BBOX1, F13B, ADH6, PRAP1, CA3, GARNL3, APBA1, PRAMEF10, TRPM8, VXN, PRAMEF4, SLC22A25, PON1, REEP6, FITM1, MAT1A, RTP3, FBXO2, INS-IGF2, PPARGC1A, SARDH, GNA14, ACSM3, HBA1, ACADM, KDM8, ACE2, RETREG1, CD14, SAA2, ACSM2A, FAM180A, STX1B, GCK, IGF1, ANG, SRD5A2, DIRAS3, PLGLB2, ATP11C, FAT4, HPD, GFRA1, ZBTB16, CALML3, GABARAPL1, CFHR1, GCGR, ALPL, SFTPD, SORL1, UGT2B15, ACOT1, SLC6A12, GPT, RCAN1, AZGP1, CDH23, SOCS2, FGGY, FCN3, TENM2, BDH1, NLRP6, SVEP1, ACOT6, GPM6A, TSC22D3, SELENBP1, MFSD2A, LIPG, F8, TREH, RAMP1, APOC4, SERPIND1, COL25A1, ENPEP, C4BPA, CYP4A22, CFHR3, CRYM, FCAMR, MPDZ, NUGGC, ITGB3, PCK2, AUTS2, SHD, PGRMC1, CNDP1, CGNL1, ENTPD8, KCNJ8, TTBK1, TKFC, DBH, UGT1A5, SPDYC, ARID3C, PON3, OIT3, ANGPTL1, BTBD16, APOF, AFM, SERPINA4, TPRG1, CYP17A1, AOC1, RUNDC3B, ECHDC2, ZG16, ITIH3, F9, BHMT, HDC, SAA1, TIGD2, KCNB1, CXorf66, SERPINC1, SERPING1, FAXDC2, CYGB, CLDN2, SLC38A4, DPF3, SHISA3, MLIP, CYP2C9, ALDH4A1, RIPPLY1, AOX1, FAM9B, RASGEF1B, RORC, COLEC10, DSG1, BCO2, HP, ANGPTL6, EPHX1, THRSP, UPB1, FBP1, MAN1C1, ACADL, CRHBP, GALNT15, DDI2, AASS, ALDH6A1, UGT2B10, KNG1, RDH16, ADHFE1, LCAT, INHBC, GAS1, GNAO1, AKAP3, SORBS2, SCN4B, FBLN2, TTPA, ADH1B, CDHR5, CFI, RDH5, GALNT16, NAT2, ANKRD24, AQP4, ARK2C, SPNS2, ASXL3, ACSM5, PAPPA2, CYP8B1, PRAMEF9, ACSS3, DEFB132, PKLR, MPPED1, LEAP2, CYP2C18, LDHD, ALDH8A1, RNF125, MFAP3L, ADGRA3, ADCY1, MOGAT2, ACSL1, LEPR, PCSK6, XDH, BCHE, CPEB3, SLC23A3, PTCHD4, TFR2, SIM1, AGXT, MYO16, HAAO, MASP1, SLC6A1, GLYAT, LECT2, CPED1, UGT1A4, ADH4, SULT1B1, SERPINA3, CYP2A13, CTH, CA5A, KLHL34, ACSM2B, ACAD11, FOSB, CBLN1, ANXA10, GHR, SELENOP, CFAP57, C1R, SLC25A47, F7, RGN, INMT, SDS, ECM2, CXCL2, HSD17B6, TMPRSS6, SAXO4, MYRIP, CD300LG, GSTT1, ACY3, C1S, SLC2A2, AQP8, ELFN1, SLC28A1, RBP5, HMGN5, ADH1C, CYP2C19, CPN2, CLEC3B, CAMK2B, HPX, ZNF648, TRIM22, FYB2, UPP2, GLOD5, UGT1A3, G6PC1, UBXN10, AQP9, TSKU, IL33R, SPP2, AGXT2, KHK, AKAIN1, FAM13A, STEAP3, CYP2A7, OTC, CFHR5, CNTN3, PROZ, ACOX2, GPD1, ACOT12, ABCA8, HPR, CYP4A11, SLC25A34, PACRG, TTC9, PGM5, HGFAC, PRSS53, GSTM1, ETNK2, ADH1A, C6, EPHA1, PRR18, GBP7, RHCE, SYTL4, ASPA, COL4A4, G0S2, CCL16, IL27, ETFDH, PADI1, ATOH8, HOMER2, GPR17, PCK1, FABP4, NR1I2, ABAT, PALM3, AVPR1A, NAALADL2, GADD45A, CYP4F12, DMGDH, ALDOB, TPPP2, KMO, ACMSD, ASPDH, AHSG, ABCC9, GBA3, MTTP, CRYAA, MIP, MST1, C7, SCN4A, CYP39A1, GLYATL1, HEPN1, DIO1, ADRB2, SHMT1, DLG2, KLKB1, ADRA1B, SLC16A12, ABHD1, HSD3B1, GREM2, CYP7B1, SLC13A5, ZBTB7C, ADRA1A, OGDHL, SLC22A7, CLTRN, PLCH2, STEAP4, GSTM2, HAO2, TSLP, DNMT3L, ABCB11, LHPP, SERPINA5, ANKRD35, TMEM100, DAB1, HAPLN4, ZMAT1, CYP2B6, UGT1A1, TLCD4, TMPRSS2, SLC17A1, SLC22A3, SLC22A10, GNMT, CYP4F2, HAO1, IRF6, SULT1A2, GSTZ1, C8B, GOLGA6B, SLC46A3, GASK1A, C8A, SERPINA11, PMEL, CES1, MAMDC2, EFHD1, SLCO2A1, NPR3, AKR7A3, ORM1, KCND3, EDA2R, SLCO1B1, GSTM5, RANBP3L, CASQ2, HSD17B13, CYP4F3, PDK4, SLC17A4, FGF21, DCXR, INSIG1, PLG, DAO, SLC6A13, CES2, LRRC3, RTL4, SLC25A15, SPATA18, SLC47A1, UBE2QL1, STARD5, ABCA9, HBB, TPSB2, AR, TP63, SRD5A1, UGP2, SLC16A2, FMO2, CES3, CCL14, ZMYND12, MTHFD1, F12, DNASE1L3, SULT2A1, CFHR4, CNGA1, SAA4, FNDC5, EHHADH, ABCB4, REPS2, FMO4, PEX11G, SIAE, CCDC196, SLC27A2, TEK, SOWAHB, TM6SF2, HORMAD2, SLC27A5, ACKR5, CDA, HEY2, ESR1, LHX3, FAS, ETNPPL, TTC36, F11, AADAC, ACAA2, ITIH4, IQCN, SLC10A1, HMGCS2, ARG1, RBP4, VIPR1, CYP27A1, CYP26A1, TRO, SLC38A3
